Source: Rummagene, which extracts columns of genes from supplementary tables. Genes are given as human symbols even where the study used another organism, and not in the table's order.

Genes (28): AGPS, BAG2, BTF3, CAPRIN1, COMT, CUTA, EIF3A, EIF3E, EIF3M, EZR, HSPE1, KRT9, MTPN, OCA2, PDE5A, PLAT, PPA1, PSMD13, PSME2, RAI14, RPLP2, SEC24C, SET, SOD1, STAT1, TMX1, TPD52L2, YWHAG
Column: ijbsv11p0370s1.pdf-3-PTGR1
Caption: Review Board of our hospital. The baseline characteristics of GC patients are shown in **Supplementary Material**  Supplementary Methods, Tables S1-S6  Click here for additional data file

Genes (27): ATP5MF, BDH2, COL6A3, EPRS1, ETHE1, FLOT2, FTL, GSPT2, ITGA2, MIF, PDGFRB, PPME1, RARS1, RPL13, RPL13A, RPL26, RPS27, RPS27A, RPS5, SPARC, SRPRB, TECR, THBS1, TNS1, TUBA1B, UGP2, XPNPEP1
Column: ijbsv11p0370s1.pdf-4-APP
Caption: Review Board of our hospital. The baseline characteristics of GC patients are shown in **Supplementary Material**  Supplementary Methods, Tables S1-S6  Click here for additional data file

Genes (12): A2M, ACAT2, ADH1B, C4B, DCN, GART, MYH13, PSAT1, RPL37A, SNRPE, ST13, SYNPO2
Column: ijbsv11p0370s1.pdf-5-MFGE8
Caption: Review Board of our hospital. The baseline characteristics of GC patients are shown in **Supplementary Material**  Supplementary Methods, Tables S1-S6  Click here for additional data file

Paper: PMC4366636
